Source: Rummagene, which extracts columns of genes from supplementary tables. Genes are given as human symbols even where the study used another organism, and not in the table's order.

Genes (723): HIRA UBE2E3 LPCAT4 SINHCAF CARM1 EPC1 ATXN7 HDAC8 BRD4 PCMT1 ING5 MORF4L2 CBX8 BRPF3 SIAH2 SNRNP70 HDAC10 EP400 PARP8 PHF20L1 BRAF MECOM BRMS1 NCOA3 TBL1X SNRPD3 TAF6L KMT5A KMT2A TIPARP SMARCD1 TADA2A KDM3B BRD7 HDGFL1 ZHX1 TOX4 ATXN3 JADE3 USP13 COIL MSH6 LAS1L WNT5A ZBTB12 UBAP2L SIRT4 SF1 PADI6 AKAP1 MOGAT2 HDGFL2 HNRNPC CHD8 COP1 TRERF1 NAA35 API5 PAFAH1B3 NAP1L2 BAZ1A ELP4 HNRNPM ALG13 NONO GLYR1 NRIP1 PWWP2A SAP30L TDRD7 CRAT STK33 SETD3 MSL1 HDAC2 SIN3A UBA7 SALL1 KDM6A KMT5B SIK1 RPS6KA3 HGSNAT HDAC7 GPS2 SNRNP25 NEDD4L ING4 PRKAA1 FKBP2 SLU7 SIN3B CDK2AP1 SAP130 DNMT3B UBE3A RPS19BP1 SRCAP LSM4 PPP1CC TAF1 SMNDC1 GNPNAT1 KDM4B ADPRS PARP1 KMT2C ATF2 JAK2 PHF1 KDM5D SP110 MBIP ARID5B PAX6 EHMT2 NAA15 SHPRH UTY PPIB MBD5 TEX10 JMJD8 MBD4 SAP30 BRDT JARID2 PRDM9 UBA1 PARP9 CBX1 DPY30 EDF1 PARP16 HDAC6 PARP12 SATL1 PRDM5 SNW1 PPIH LPCAT1 CDC34 ENY2 HELLS ZHX2 NAT10 PRMT1 MLLT6 FKBP5 UBE2Q2 BRMS1L PHF2 SNRPD2 FOXA1 CTSL ACTL6A ARID1A MECP2 JADE2 KDM8 GCAT METTL8 KAT6A DCTD SNRPB PADI4 NCOR2 MTERF1 NR0B2 SNRNP200 CHD5 PSIP1 AIRE KAT6B TAF12 PRDM7 MAX ZMYND8 ERCC5 DYDC1 HEY2 RERE CBX2 ASXL3 RCOR1 TRIM66 CDYL ADAR BRCA1 PARP14 ASXL1 USP35 SMYD2 CWC22 RSF1 NSD1 KDM7A PWWP3B CHD6 MEN1 TDRD6 ARIH2 NAA10 TAL1 HR CDA CXXC1 SF3B4 EHMT1 KDM5B SAP18 FLYWCH1 BRD8 YWHAQ LNX1 POGZ SETDB1 KDM1B BRCA2 GADD45B TDRD12 APPL1 BOP1 PADI1 SMARCA5 TAF9 SMARCC2 SUPT3H NAA60 ASPNAT PKNOX1 ACTL6B FUBP3 HCFC1 EED SMC1A FBXO17 PRDM13 ARID4A CHD2 MLLT10 HDGF MED24 SUPT16H PHF21B PARP2 NAGS AEBP2 GTF3C1 TDRD3 PAX5 IFNB1 ZNF217 PAX9 ALKBH3 LCOR RPS6KA4 MBTD1 NCOR1 PARP10 STK31 TAF5 MTR ZMAT5 USP51 MSL2 TDRD9 PHF14 PARP11 ING1 TRIM33 NAT1 SFMBT2 PTGS2 KDM2A APOBEC4 ZBTB40 SETMAR KMT2D DOT1L NAA25 NFX1 RNF17 TXNL4A ATAT1 SMARCD3 SETDB2 KDM4E TBL1XR1 GATAD2A SNRPA1 GTF3C4 SIRT6 SSRP1 MAP3K7 KRAS KANSL1 SIRT1 SMYD3 SF3A2 KAT5 ART1 PSD3 U2AF2 HADHA PRMT6 JMJD4 SIRT7 ELP3 TRIM28 CLOCK PBX1 MGMT RBBP4 KAT8 RNF40 ACTB SCAND3 PHF10 USP34 CBX7 PADI2 CRB2 HAT1 USF2 PARG DPF2 CHAF1A HDAC3 FTSJ3 PRMT2 NCOA2 SALL2 RFXAP PARP6 TDRKH HDGFL3 POLR2B CSNK2B MCRS1 NSD3 TBP BRD3 GNPAT HNRNPA0 ADPRH RUVBL1 FUS PHF19 ELP1 SKIC8 PCNA INTS12 SIRT5 UBE2I SUDS3 APPL2 SATB1 CHD4 BAZ1B LIN9 PHIP UBE2E1 TADA3 EID1 KDM2B HNRNPA2B1 HDAC9 SUPT7L TADA2B EZH1 JMJD6 PPARGC1A SNRPA JUNB SP140L POLE3 WDR82 BPTF USP27X YEATS4 ZCWPW2 NBN MGA PRMT7 PYGO2 SNRPC FKBP1A ZNF541 USP22 CSNK2A1 SAT2 DPF3 DDX23 TAF2 SP100 PWWP2B DZIP3 RNF20 SETD5 SAT1 PARP4 SMYD4 NAP1L1 PRDM2 PRKCD PHF8 DNTTIP1 SMARCA1 PDP1 HOXC10 CHD1 MLLT3 SETD4 RING1 RNF217 SP140 ARRB1 NCOA6 SF3B2 SIRT2 SMARCB1 SNRPN RBBP7 BRWD1 CHD3 STK38 FBXL19 LBR ZHX3 PRPF31 HNRNPA1 RPA3 ASAP1 UBE4A CUX1 PRPF18 KAT7 DYDC2 SND1 TET2 NRAS PHF13 UBE2A LPCAT2 PPP1CA ZCWPW1 EP300 PRDM6 GEMIN2 E2F6 JADE1 INO80C SMN1 KDM4A TNRC18 PAG1 HASPIN TDRD5 RUNX1 RPA1 NAA16 ZGPAT OGA GATAD2B ATR HDAC11 MTA2 PRMT5 NAP1L3 SUB1 ALKBH2 ZSCAN21 AURKB L3MBTL3 TRDMT1 HOMEZ ZRSR2 EFTUD2 CBX4 ESCO2 SF3A1 GTF3C5 KDM5C PRDM14 MBD2 VWA3B MTA3 PROC CIRSR CHAF1B TP53BP1 NAA30 SMARCE1 ACAT2 BRPF1 KDM3A PRDM16 SNRNP48 NSD2 ZMYND11 PAFAH1B2 PHF23 BCAS2 ASXL2 UBE2N AURKA TAF6 KDM5A SIRT3 UBE2M ASH1L UBE2B SMC3 TDRD10 ATXN7L3 AANAT SNRPG IVNS1ABP TAF9B MEAF6 SGF29 NAA20 DR1 REST NAT8 KAT2B PCGF2 WDR77 FBXW9 BRD1 TAF7 VRK2 NCOA1 BAZ2A ACAT1 UBE2C SMYD1 TBL1Y TAF1L SFMBT1 MSL3 PRMT3 TADA1 TCF4 RFX5 CDYL2 DHX15 TRRAP CDK9 KDM4C SETD1B ACTR5 RC3H1 SENP3 SF3B3 CDC40 SUV39H1 TAF3 CHD1L HDAC1 MLLT1 IWS1 CAMK4 SMYD5 RAG2 PHF3 GADD45A BUB3 L3MBTL1 BAZ2B SMARCA2 EMG1 DAXX NAT2 HLTF APOBEC2 SETD2 TAF5L TRIM13 AFF1 TLK1 H2AZ1 ATM PRDM10 ATAD2B BRD9 PHF5A SNRPB2 DHX8 TRIM24 PRKAA2 OGT CREBBP CHD7 SETD7 SNRPF KMT5C SMARCA4 ESCO1 KMT2E BRD2 PARP3 ERG NAA40 HINT1 MTA1 PYGO1 INO80 TET3 FBXO44 ZNF335 KANSL1L DLAT DNMT1 RAD21 KANSL2 MTF2 PRDM15 PHF21A RNF2 MBD3 DNMT3A TET1 PRMT8 SUZ12 DPF1 EZH2 PHF12 KANSL3 CHAT MBD1 KDM6B RFXANK JMJD1C L3MBTL2 WDR5 PELP1 BRWD3 KDM4D NAT14 ADA LRWD1 KAT2A MORF4L1 UHRF1 ELP2 FASN PRDM4 TRIM37 MYC TDRD1 PPP1CB MACROH2A2 SMC1B CHD9 ING2 ZBTB9 CBX3 ELL NAA11 CECR2 FIZ1 DNMT3L TRIM5 PRDM11 RBBP5 TAF4 RUVBL2 CDCA7L SF3A3 BIRC5 SUV39H2 NAT9 DIDO1 ARID4B SATB2 TAF10 HDAC4 PRDM1 PDCD7 CBX5 SNRNP40 PADI3 UHRF2 MPHOSPH8 DMAP1 YEATS2 HDAC5 NAA50 PRDM8 WDR75 MACROH2A1 ZCRB1 ATAD2 PRPF8 PBRM1 RPS6KA5 SETD1A AICDA POLE4 PHF20 KMT2B PAXIP1 HMG20B ING3 NOC2L EPC2 CBX6 PRDM12 ZBTB33 U2AF1 NACC2 NR2C1 PHRF1 ASH2L BCOR BMI1 SPIN1 APBB1 ATRX KDM1A ZZZ3
Column: ADVS-10-2206584-s002.xlsx-SourceData_2-Gene_ID
Caption: Supporting Information  Click here for additional data file

Paper: PMC10265057
